Paper: PMC9367238
Source: Rummagene, which extracts columns of genes from supplementary tables. Genes are given as human symbols even where the study used another organism, and not in the table's order.

Column: WJG-28-3753.nxml--Unnamed_0
Caption: tumor progression, poor prognosis, or a worse malignant outcome in multiple human cancers including PDAC[**1**]  Major SET and MYND domain-containing protein 2 nonhistone substratesALKβ-cateninBMPR2ERαEZH2HSP90AB1MAPKAPK3p53PARP1PTENRBSTAT3P65
Genes (9): ALK, BMPR2, EZH2, HSP90AB1, MAPKAPK3, PARP1, PTEN, RB1, STAT3
